Paper: PMC5975622
Gene lists read by software from the paper's tables and supplementary files (Rummagene). Names were converted to human gene symbols, whatever the organism studied; row order is not kept.

Column: 13148_2018_496_MOESM2_ESM.docx-0-Gene
Caption: A total of seven DNA methylation markers, i.e., CDH13, CFTR, NID**2**  Table S1. Primer sequences used in PCR and pyrosequencing. (DOCX 13 kb)
Genes (6): CFTR, SALL3, NID2, CDH13, TWIST1, TMEFF2
